Paper: PMC12828792
Gene lists read by software from the paper's tables and supplementary files (Rummagene). Names were converted to human gene symbols, whatever the organism studied; row order is not kept.

Column: NIHMS2138962-supplement-Suppl_Table_1.xlsx-Supplemental_Table_1A-Unnamed_1
Genes (384): CMTM2 LUM LAMA3 EVI2B DOCK2 RGPD1 GPR183 COL1A2 ACTN2 CRYAB DMTN ESRP2 HBD KRT4 AP1M2 DCN CCND2 LSR SLC26A2 NRP1 GRB7 HLA-DPA1 CLDN7 MUC1 NFATC4 EGF COL3A1 EMX2 TNFRSF1B LAPTM5 CYP1B1 MAP2 ESRP1 CCDC80 PRSS2 LY96 SYK FOS CA9 KIT PTGER1 GATA3 PDGFB UGT1A8 GGT5 FOSB CNN1 DLL4 FGG WNT7B FOXA1 HOXD8 VAV3 AGR3 RSAD2 CES1 GBP5 COL16A1 IFIT1 TRIB3 LCP1 AR ADAM8 COL1A1 ALPP SERPINA3 THBD HOXD4 HSD17B8 PPARGC1A MAP7 STC1 S100A2 UGT1A3 COL5A1 TNF FGF7 CD86 SGK3 CD36 IL11 S100A8 GJB2 IL7R CXCL12 SULF1 ABCA6 BMF KRT14 LMOD1 GSTM2 SNAP25 KRT15 APEX1 HERC5 UGT1A10 SULT1A1 GJA1 CNDP2 UGT1A9 KRT19 FGFR2 GLRX CEBPA TUBB2B PRR15L MAL2 KRT7 PMAIP1 GLI2 GHR AQP3 STAT4 ECSCR KCNK1 CCL11 PTGER4 ADIPOQ AKR1C2 SPP1 CYP24A1 GINS1 ARHGAP8 ISG15 ACSL1 IL1B FUT1 CA2 UGT1A4 BTG2 TIMP3 ADGRL4 ELOVL2 KRT17 PRSS8 AKR1C3 ESR1 MAOB SBSPON S100A9 ACTG2 SAT1 RBKS CSF2RB FCMR CXCR4 CXCL2 KCNQ3 ABCC4 MUC20 ST6GALNAC2 CDH1 CIDEC MMP2 EPN3 LAMC2 IL18R1 HOXB2 SLC1A2 IL1A GAP43 UGT1A7 ERBB3 SLC7A5 HLA-DRB1 NR4A3 AREG SERPINE2 NLRC5 INHA PADI4 TAGLN RAB25 APLN PLXDC2 MT1G MEST DBNDD2 COL10A1 KDR SLC1A3 IL18 TNNI1 MT3 WT1 GNGT1 MT1X HS6ST2 ACTA2 VIM MT1M PTGS2 SRPX IDO1 HOXA10 MYLK ABCC2 HSD11B2 RGS2 KRT6A CD27 PLN NR2F1 STEAP4 EREG CD40 RIPK3 GATA6 SLC2A5 FKBP5 TLR4 DSP ADM HP SLC22A1 MFAP5 OLR1 KRT6C HOXA9 BDNF CDA KRT5 LAMA2 LOXL1 CFH HGF SYTL1 MYL9 ADGRG1 KLRC2 PRKG1 HHIP UGT1A5 UGT1A6 CCL5 HLA-B DES IGFBP4 ITPR1 IFIT2 PLEKHA7 TRPC6 HLA-DPB1 FASN HOXA5 GNA15 ADGRG3 FN1 AMY1A AMY2A PKIB IGFBP6 OAS1 CSF1R BNC2 CCL2 DSG3 CCNA1 AMY2B MAOA BDH1 KLRC1 MMP9 PAK6 MXRA5 ADRB2 FSTL1 FPR1 FOSL1 ANXA8L1 GADD45G SKA1 ZEB2 ASB3 LAMB3 ID2 CHMP4C SCNN1G SAA1 C3AR1 E2F2 DYRK3 EPHA3 COL8A2 GSTM3 TUBB3 SLC26A3 AFP TSC22D3 A2M MICALL1 IFI44L OLFML2B PTGS1 PIK3R1 RPS6KA1 MOK SULT1B1 IRX5 GPX2 CST1 PGR FABP4 MMP3 ASS1 MEX3B DSC3 CXCL1 IL6 ST3GAL1 GRB14 CLEC7A HCK LCE1E ACAT2 CDH2 TBX2 CGN RHOV SFN XAF1 ANXA8 CARD16 KHDRBS3 SOCS2 CD44 GPR87 CAVIN2 CYP4F3 MMP1 PRKCQ ASPN ARNT2 TIMP1 CAMP ACTA1 FST ID1 LCN2 MYO10 EDN1 GRIN2A CCN4 THY1 GDNF COL5A2 PTK2B PTPN6 C1R COL11A1 DDIT4 COL4A2 L1CAM SLC6A14 NRCAM KCNG1 KRT81 GRHL2 C1S NT5E CHN1 ADCY4 CTSS NAIP CDH3 EBP HOXD10 CLU ALDOC HLA-A HES1 SPRR1B DDR2 S100A12 ANGPTL2 KLRK1 VTN IFIT3 FGF2 GAD1 PCOLCE CD69 EPSTI1 COL6A3
